Paper: PMC12014380
Source: Rummagene, which extracts columns of genes from supplementary tables. Genes are given as human symbols even where the study used another organism, and not in the table's order.

Column: v1.xml-Table_1-Antigen
Genes (7): GFAP, CD68, VEGFA, PECAM1, DCX, SOX2, SST
